Source: Rummagene, which extracts columns of genes from supplementary tables. Genes are given as human symbols even where the study used another organism, and not in the table's order.

Genes (313): ACKR3, ACKR4, ACTN4, ADTRP, AIM2, AKAP7, ALDH5A1, AMFR, ANKIB1, ANO1, ANXA3, APEX1, APOE, AR, ARK2C, ATP13A1, ATP1A1, ATP2A1, ATP5IF1, AURKAIP1, AVP, AVPR1B, BBS4, BGLAP, BMAL1, BMP5, BMP8A, BRK1, BTK, C14orf39, C2CD5, CALCA, CAMK2B, CATSPERZ, CAV2, CCDC88A, CCL3, CCL8, CCND3, CD34, CD3E, CDH1, CDK5RAP3, CDKL4, CEACAM1, CFHR2, CHFR, CHRNA6, CLCF1, CNOT12, CNTN6, COP1, CPLANE1, CPLANE2, CRTC1, CX3CL1, CYFIP1, DCDC2, DNAJC2, DRC1, EIF4A3, ELOVL1, ERAP1, EXOSC10, EXPH5, F11R, FBXL20, FBXO9, FGF2, FIS1, FLOT2, FLT3, FMR1, FOXO3, FSHR, FTH1, FZD5, GAB2, GABRA3, GATA4, GBX1, GEMIN2, GLG1, GMFG, GNAS, GOLGA5, GREM1, GRHL3, GSK3B, H2BC12L, H3C13, HAND2, HDAC3, HEG1, HERC2, HLA-DQB2, HLA-DRB1, HMGCR, HNRNPA2B1, HOXC13, HSPA5, IAPP, IDO1, IFNA7, IFT38, IGF2, IGFBP6, IHH, IL12A, IL18RAP, IL1RAP, ILK, ING3, IPPK, IRAG2, IRAK2, JMJD8, KANK1, KAT2B, KCNC1, KCNC2, KCNK16, KCNK18, KDR, KIF1A, KIFAP3, KIT, KNSTRN, KRTAP13-3, LAMA5, LAMC2, LAS1L, LCE3D, LDHA, LDOC1, LHCGR, LPIN1, LY75, LYL1, MAD2L1, MAGEA2B, MAP1B, MASTL, MBD3, MEIS1, METRNL, MFHAS1, MINK1, MMP14, MPV17L2, MRPL51, MTBP, MTOR, NCF1, NCS1, NEDD4, NFKBID, NGFR, NINL, NKX2-2, NMD3, NPAS4, NPPC, NPR2, NR5A1, NRG1, OR2A7, OR2L2, OR2T3, OR51E2, OTUD4, P2RX7, P2RY1, PAK2, PDGFB, PDHX, PER3, PFKFB1, PGM5, PIGR, PIK3CA, PIK3R3, PIM3, PKD2, PLA2G2C, PLA2G4A, PLCE1, PLCG1, PLCG2, PLK1, PLP1, PLPP1, POLD2, PPL, PPP1R10, PPP1R9B, PPP4R4, PRDX5, PREX1, PRKAA1, PRKAB1, PRKCB, PRKD2, PRKN, PRMT1, PRNP, PRSS3, PSMD13, PTK2, PTPN11, PYGO2, RAB36, RAC1, RAC2, RAPGEF1, RASAL3, RB1, RBFOX2, RBP4, REG3A, RFWD3, RNASE3, RND2, RNF114, ROBO4, ROCK2, RPL26, RPS8, RRP1B, RTN4, SAR1A, SELENON, SELENOS, SENP1, SERINC1, SERPINE1, SET, SHC1, SHC3, SLC10A5, SLC12A1, SLC24A2, SLC25A2, SLC35A3, SLC4A10, SLC6A4, SLIT2, SLX1B, SLX9, SMAD4, SMARCD3, SMURF1, SNCB, SOCS1, SOX17, SPAG4, SRC, SRP9, ST6GALNAC4, STAT1, STRA6, STXBP3, STXBP4, SUCLA2, TACSTD2, TAF9, TAS2R13, TAS2R31, TCF15, TENM3, TERF1, TFAP2A, TFIP11, TGFB1, TGFB3, TGFBR1, TMEM163, TNIK, TPM1, TPX2, TSC1, TSHB, TUBA1A, TUBG2, TYR, UBE2D2, UBQLN1, UBXN4, UCN2, UCP2, UQCRC2, USP28, VAMP7, VEGFA, VPREB1, VSIR, WDR24, WEE2, WNT10B, WNT3, WNT5A, WNT8A, WWC3, WWOX, XKR8, XKR9, XPC, XRCC6, XRN2, YWHAE, ZBTB7B, ZFYVE16, ZNF423
Column: bt-30-1-98-supple2.xlsx-GO_BP-Unnamed_422

Genes (308): ABL1, ACAD10, ACAT1, ACP5, ADGRE2, ADGRG1, ADIPOR2, AGMO, AHNAK, ALG5, AMH, ANXA7, APOB, APOBEC1, APPL2, ARF1, ARRB2, ATG13, ATG4B, ATOX1, ATP1A2, ATP6V0A2, AUNIP, BACE2, BCL2L1, BIRC2, BMP5, BMPR1B, BRAF, BTN1A1, BTRC, C21orf91, C2CD5, CACNA1A, CALR, CAMK2D, CATSPER3, CBY1, CCL11, CCL2, CCN1, CCRL2, CD34, CD36, CD40, CDC14B, CDC42, CELSR1, CEP131, CEP19, CFC1B, CFLAR, CHD1L, CHMP5, CHRNA10, CLEC4A, CORO1B, CST7, CXCL10, CXCL12, CXCL6, CYFIP1, DEFB114, DMRT3, DNAJC8, EPM2AIP1, ETNPPL, FBXO8, FFAR4, FGF3, FIS1, FMN2, FOXM1, FOXO1, GAA, GABRA4, GAL, GATA6, GBX2, GDNF, GGH, GGT1, GK, GLI1, GNB1, GORASP1, GRIP1, GRN, GSN, H2AC21, HAMP, HAUS2, HAVCR2, HCK, HDAC7, HES1, HLA-DRA, HMGB1, HMOX1, HNRNPU, HOXD3, HSPA8, HTT, HYDIN, ID1, IFNA8, IGFBP1, IL12B, IL18R1, IL1B, IL1RN, IL23A, INPP5K, INS, IRF1, ISL1, JPH2, KALRN, KAT2B, KCNC2, KCNK6, KIF1B, KLHL25, KRAS, KRTAP23-1, LAMB1, LARP6, LDB1, LEP, LILRA5, LIME1, LMO2, LRRC24, LTA4H, LYN, MAFB, MAFG, MAMSTR, MAP2, MAP3K3, MAPKAPK2, MCIDAS, MCM2, MCOLN2, MCTP1, MIB1, MMD, MOB2, MRPL30, MSRB2, MSTN, MYMK, MYOCD, NAPSA, NDUFA13, NECAB3, NKAP, NKX6-1, NLRP12, NMT1, NOX1, NOX4, NPPA, NPR2, NPY5R, NR1H2, OAZ1, ODAM, OR10R2, OR2K2, OR4P4, P2RY2, PASK, PAWR, PAXIP1, PCDHGA4, PCK1, PDE5A, PDGFD, PER2, PFKFB2, PIH1D1, PIK3CB, PIK3CD, PIK3R1, PILRB, PKM, PKP4, PLA2G5, PLA2G6, PLCB1, PLEK, PLP1, PLPP2, PLSCR1, PMS2, POC1A, POLE, POMGNT1, POR, POU3F2, POU4F1, PRC1, PRKAB2, PRKAR1A, PRKCD, PRKCI, PRKCQ, PRTN3, PSME1, PSME4, PTPN3, PTPRO, RAC2, RAG1, RBBP8, REG3A, RELN, RGS20, RICTOR, RIPPLY3, RNASE6, RPL27, RPS9, RPTOR, RPUSD4, SASH1, SCARB1, SEMA4A, SERPINB2, SERPINF1, SFRP1, SFRP4, SFSWAP, SH3BP4, SIPA1, SLC11A1, SLC12A2, SLC44A1, SLC4A11, SLC8A1, SMAD7, SMC1B, SMO, SMURF1, SNCA, SOD1, SORBS2, SPEF1, SPINK1, SRP14, ST3GAL2, STAT3, STMN1, STXBP4, STXBP5L, SYCP1, SYDE1, SYT1, TAS2R10, TAS2R45, TBC1D9B, TBX19, TFAP2A, TGFA, TGFB1, TGFBR1, THADA, THTPA, TINAG, TMEM33, TMEM38B, TNFSF18, TPR, TRAT1, TRPM2, TSHB, TSPO, TTR, TYRP1, UBAC2, UBASH3B, UBE2D3, UCP3, UFL1, UFSP2, UGGT2, USP17L8, VANGL2, VDAC1, VEGFC, VIP, VPS25, VPS4A, VRK3, WDR48, WFDC8, WNT11, WNT5A, WNT7A, WNT8B, WRAP53, XPO1, XRCC1, ZC3H10, ZFYVE28, ZRSR2, ZSWIM5
Column: bt-30-1-98-supple2.xlsx-GO_BP-Unnamed_423

Genes (308): ABCG8, ACR, ACSBG2, ACTN3, ACVR2B, ADNP, AKAP6, ALOX15, ALX4, AMBP, ANKRD1, AP3B1, APP, ARC, ARHGAP44, ARHGEF10, ARSA, ATP1A1, ATP1A3, ATP2A2, AVPR1A, AZU1, BAMBI, BLK, BMP7, BNIP3, BRINP2, C1QL4, CACNA1C, CALM2, CAMK2G, CBARP, CBLL1, CCL13, CCL3, CD209, CD38, CD84, CDC14A, CDC5L, CDK19, CDK5RAP2, CEP152, CFAP46, CFC1B, CLEC4A, CLOCK, CNOT7, CUTC, DAOA, DCUN1D1, DISC1, DISP1, DNAJC27, DNAJC30, DOP1B, DPCD, ELMOD2, EMC10, ERBIN, EZR, FAM110C, FAS, FBXL7, FBXO38, FBXO6, FGF4, FLRT3, FLT1, FLT3LG, FN1, FNIP1, FOLR1, FOXA2, FOXO1, FOXP3, FSD1, FYN, GFI1, GGA2, GH1, GIT1, GK2, GLI3, GNRH1, GOLPH3L, GTF2H2, HCLS1, HDGFL2, HFE, HIP1R, HLA-DRB1, HMGB2, HNRNPA1, HOXA2, HOXD4, HR, HS6ST1, HSF1, HSPA5, HSPB1, ICAM1, ID1, ID2, IFNA10, IFNG, IFT52, IGFBP5, IL12RB1, IL2, IL20, IL20RB, IL21, IL33R, IL4R, IMPACT, INSR, IRF3, ITGA2, IZUMO1R, KCNE1, KCNH5, KIT, KLF13, KLK6, KRTAP6-1, KRTAP9-4, LAMB3, LARP4B, LBP, LCAT, LGALS1, LGR4, LHX6, LIMCH1, LMOD2, LOX, LPIN3, LRRK1, LTF, MAGEA2, MAGED1, MAP1A, MAP1LC3A, MAP2, MAP6, MAPK8IP2, MBD4, MCM3, MCU, MED12, MEOX2, MIA3, MIDN, MIS18A, MNX1, MRPL27, MRPS27, MYCBP, NABP2, NBDY, NEK4, NGLY1, NIPBL, NKX2-1, NLE1, NME2, NOP53, NOS1, OAZ2, OR2T29, OR4C15, OR51T1, OR7A17, OTOP3, P2RY4, PAK1, PCBP2, PCK2, PCM1, PCSK9, PENK, PER2, PFKFB3, PIAS4, PIGV, PIK3CG, PIK3R1, PIRT, PKMYT1, PKNOX1, PKP2, PLA2G6, PLCB2, PLPP3, PLSCR1, PMCH, PNLIPRP2, POLE2, POPDC2, POU4F1, POU4F2, PPFIA2, PPP1R15B, PPP1R3B, PPP3CA, PPRC1, PRKCA, PRKCQ, PRKDC, PRKN, PRPF38A, PRRX1, PSME2, PSME4, PTBP1, PTEN, PTK7, PTPRO, PUF60, RAB5A, RAC3, RAG1, RAMAC, RAPGEF2, RBL1, RFWD3, RGN, RGS11, RHOA, RHOQ, RICTOR, RIF1, RNASEL, RND2, RNF125, RPH3AL, RPL30, RPS10, RSPO2, RTN4R, SART1, SDCBP, SERPINA6, SFRP2, SGTA, SHH, SIRT2, SLC12A3, SLC12A5, SLC39A10, SNAI2, SNAPIN, SOX10, SOX2, SPCS2, SPINK2, SPIRE1, SRP19, SRPX2, ST3GAL4, STXBP4, SYT1, SYT4, TAOK1, TAS2R14, TAS2R46, TBC1D2B, TEC, TEX15, TFAP2B, TGFB1, TGFB2, TIFA, TMBIM6, TMEM138, TNFRSF14, TRA2B, TRIB3, TRPC7, TRPM2, TSPO, TTPA, TUBA4A, UBE2N, UCN, USF1, USP13, USP17L7, VANGL2, VDR, VNN1, VNN2, VTN, WNT1, WNT10B, WNT4, WNT7A, WNT7B, XPA, XRCC2, XRCC6, YARS1, YES1, YWHAB, ZFAT, ZFP36L2, ZSWIM6
Column: bt-30-1-98-supple2.xlsx-GO_BP-Unnamed_424

Genes (310): A4GNT, ABR, ACOX2, ACP5, ACSBG1, ANXA5, APCS, APOBEC3G, ARG1, ARHGAP26, ARHGAP4, ARHGEF2, ARRDC3, ASF1A, ASPM, ATP12A, ATP13A1, ATP1A2, ATP2A3, ATP2B4, ATP8A2, AVP, AVPR2, BAG3, BARHL2, BBS10, BCHE, BCL10, BLOC1S1, BLOC1S4, BMPR1A, BPIFB1, CACNA1D, CALM1, CALM3, CAPN3, CASTOR2, CAV1, CBX6, CC2D2A, CCAR2, CCL14, CCL5, CCNA2, CCNB1, CCNF, CD36, CD38, CD40, CDK10, CER1, CNOT11, COPS7A, CPEB1, CYFIP1, CYP7B1, DACT1, DDN, DICER1, DKK1, DKKL1, DMAP1, DNAJA3, DNAJB2, DPCD, EHF, ENC1, ENPP1, EPGN, ERAP2, FADD, FAF2, FASTKD1, FBXO5, FBXW5, FBXW7, FERRY3, FGF5, FLRT2, FLT4, FOLR2, FOXE3, FOXO3, FOXP1, FOXP3, FYN, G6PD, GABRA5, GGT1, GGT7, GH1, GH2, GLRA1, GNS, GPIHBP1, GPR21, GRB2, H1-5, H2BC1, HAUS3, HAUS6, HCN1, HLA-DRB3, HNRNPA2B1, HNRNPU, HOXA7, HOXD8, HSP90AA1, HTT, HVCN1, HYAL2, ID2, IFI6, IFNA13, IFNW1, IKBKG, IL12B, IL13, IL1B, IL2RA, IL6, IREB2, IRF4, ISL1, ITGA3, ITGAX, KCNE1, KCNJ11, KDM3A, KLHDC10, KLHL10, KRTAP4-1, KRTAP6-2, LATS1, LDLR, LEF1, LFNG, LIMK1, LOX, LPAR3, LPL, LSM10, LYN, MAPK1, MAPT, MBL2, MCM4, METTL16, MFGE8, MKKS, MLXIPL, MRPL35, MSN, NANOS2, NDEL1, NHEJ1, NIPAL4, NODAL, NPPA, NR1D1, ODC1, OPRPN, OR51A4, OR5L2, OXA1L, PAEP, PAK2, PCBP2, PCBP3, PCDH1, PELI3, PF4, PFKFB4, PGF, PHACTR4, PIEZO1, PIK3R1, PIK3R2, PIK3R4, PIM3, PINK1, PKD1L3, PKM, PKN3, PLA2G10, PLA2G1B, PLA2G4F, PLCB1, PLCB3, PLCD1, PLXNB1, PNOC, POLE3, POLG, POU4F2, PPARG, PPP1R3G, PPP2R1A, PPP3CB, PREPL, PRKCD, PRKCZ, PSAP, PSEN1, PSRC1, PTCH1, PTEN, PTK2, PTPN2, PTPN6, RAB7A, RAC1, RAD21, RALGPS1, RARA, RBFOX2, RBL2, RBPJ, RGN, RGS9, RIC8A, RIOK1, RND1, RNF130, RNF8, RPL27A, RPS11, RRP1, RTP2, SARM1, SCAF8, SCIN, SEC16A, SEL1L, SELENON, SELL, SEMA3E, SERPINH1, SH3GLB1, SHOX2, SLC12A4, SLC18A2, SLC25A46, SLC30A10, SLC30A5, SLC38A2, SLC8A1, SMAD1, SMG5, SMURF2, SMYD3, SNAI1, SOD1, SOX11, SOX15, SPHK1, SRC, SRP54, SRPK1, STC1, STK3, STS, SULF1, SUSD4, SYT8, TAF10, TAS2R30, TBC1D1, TBC1D4, TCF4, TEX14, TGFB1, TGFB2, TGFB3, THY1, TIMP1, TIPE3, TLR9, TMOD4, TOMM20, TSC1, TSLP, TTC17, TUBG2, TUBGCP4, UBE2V1, UCP2, UGGT2, URI1, USP14, USP17L3, USP30, VAC14, VAX2, VCAM1, VIP, VLDLR, VNN1, VTA1, VWF, WAPL, WDR19, WNT11, WNT2, WNT9B, XK, XRCC3, YWHAE, ZAP70, ZC3H3
Column: bt-30-1-98-supple2.xlsx-GO_BP-Unnamed_425

Genes (311): AACS, ABHD17B, ACACB, ACE2, ACOX3, ACSBG1, ACTG1, ADAMDEC1, ADNP, AGBL5, AIFM1, AKAP12, AKR1B1, ALS2, AMBN, AMHR2, ANGPT2, ANKIB1, ANXA2, APP, AQP1, ARC, ARG2, ARR3, ARRB2, ASPM, ATP1A3, ATP1A4, ATP2A2, B2M, BAK1, BCL2, BMP8A, BMPR2, BNIP3, BRAF, BRCA2, BRSK2, C2CD5, CAMK2B, CAMTA1, CASQ1, CCL15, CCNA2, CCNB1, CCNB2, CCND1, CD14, CD1C, CD3E, CD40LG, CDC6, CENPN, CHD7, CHMP1B, CHMP2A, CNOT1, CPEB3, CSGALNACT1, CXCL6, DDR1, DDX21, DEK, DKK3, DST, DUSP16, DYSF, EHMT1, EIF2A, EIF2AK1, ENHO, EXOSC3, EXPH5, F11R, FARP2, FASLG, FBXO4, FBXW4, FGF6, FLRT1, FLT3, FOXO4, FOXP3, FPR1, G6PD, GAB1, GABRA5, GABRA6, GGT5, GHR, GNL3, GOLPH3, GP1BA, GRIN1, H2BC12L, HAND1, HCN1, HDAC9, HEG1, HEYL, HIF1A, HLA-DRB4, HNRNPC, HOXB3, HOXD9, HSF1, HSP90AB1, HSPA1A, HSPD1, HTRA2, IARS2, ID3, IDO1, IFI16, IFNA14, IGF1, IL13RA2, IL1RN, ING4, IQGAP1, IRF7, IRS1, ITGA3, ITGA4, ITGB4, JPH2, KCNIP3, KDM1A, KHSRP, KLHL22, KRTAP4-5, KRTAP6-3, LEP, LETM1, LGALS3, LHX1, LHX2, LRIT3, LRP6, LRRC8B, LYZ, MALRD1, MAN1A1, MAPK1, MAPK3, MARK1, MBP, MCL1, MCM5, MCOLN1, MCOLN2, MED11, MICAL1, MIDN, MTM1, MTOR, MTSS1, NADK, NCKAP1L, NDE1, NOTCH1, NPEPPS, NPTXR, NUP153, OC90, OPHN1, OR4A5, OR51A2, OR5K1, OSTN, OTUD4, P2RX2, P2RY12, PADI1, PAK3, PAM, PCDHGC3, PEBP1, PF4V1, PGAM1, PGC, PIN1, PKNOX1, PKP1, PLA2G2F, PLAT, PLCB4, PLCE1, PLCG1, PLCL2, PLEK, PMAIP1, POLA1, POLH, POU1F1, POU4F3, PPFIA3, PPID, PPP2R5B, PPP3CA, PPP3CC, PPP4C, PRCP, PRKAG1, PRKCD, PRKCE, PRKCG, PRKDC, PRMT6, PRR16, PSEN1, PSME4, PTEN, PTPN11, PTPN23, RAB14, RAB26, RAB3D, RALB, RAPGEF2, RARG, RASGRF1, RBM15, RBM17, REEP2, RHOBTB2, RIOK3, RNF31, RNGTT, RPL28, RPS12, RPS7, RUFY1, SCIMP, SEMA4G, SEMA7A, SERPINB7, SERPINE2, SHROOM3, SIAH1, SIDT2, SIPA1L3, SIRT1, SLC11A2, SLC13A1, SLC25A11, SLC25A27, SLC26A6, SLC30A1, SLC5A6, SLC9A1, SLX1B, SMC3, SNAPIN, SOD2, SOS1, SOX18, SPAG16, SPINT1, SPOPL, SRP68, SRSF1, SSNA1, ST8SIA1, STEAP4, STK4, SUFU, SULT1A3, TAOK3, TAS2R19, TBC1D9, TCF3, TDO2, TEX11, TGFB2, TGFB3, TGFBI, THBS1, TIMP2, TLR9, TLX2, TMBIM1, TMOD3, TNFSF11, TNFSF12, TNRC6B, TP53I13, TRIM15, TUBG1, TYMS, UCN, UGT2B7, USP17L2, VASP, VGF, VPS4A, VSNL1, WAS, WEE2, WNT2B, WNT5A, XK, XRCC4, YBX3, YTHDF3, YWHAG, ZBTB7B, ZC3H12A, ZNF345, ZNF423, ZP3
Column: bt-30-1-98-supple2.xlsx-GO_BP-Unnamed_426

Genes (308): ABCE1, ACADVL, ACE2, ADAM9, AGK, AGRN, ALKAL2, AMIGO1, ANAPC1, APOA1, APP, APPL2, ARHGAP9, ARSA, ATG4C, ATP12A, ATP1B1, ATP2B1, ATP6V1A, BAG3, BAMBI, BCAS3, BCL2, BCL6, BICD1, BMAL1, BMP10, BMP2, BMP7, BNIP3, BOD1, BRMS1, C1QTNF12, CACNG8, CALML4, CAMTA2, CAPZB, CARMIL1, CARTPT, CASD1, CASQ2, CD1D, CD4, CD84, CDH1, CDK12, CEMIP, CEND1, CEP85, CEP97, CLEC16A, CLEC6A, CLIC4, CLN6, CNBP, CNDP2, CNIH2, COL20A1, CRLF2, CXCL11, CXCR4, CYFIP2, DOCK7, DSCAML1, DYNLL1, ELOVL3, EPB41L3, EPS8L3, EYS, FBXW7, FCHSD2, FGF7, FGFBP1, FKBP8, FLNA, FOLR1, FPR2, FRZB, FURIN, GABPA, GABRB1, GAD1, GALR1, GAMT, GBA1, GBX1, GDI1, GHR, GNAI2, GP1BB, GRIN2A, H1-2, HEPHL1, HFE, HLA-DRB5, HMGA2, HNRNPD, HOXA2, HOXB4, HOXD10, HPCA, HSPA1A, HSPA1B, ID4, IFNA16, IFRD1, IGF2, IGSF1, IL10, IL18, IL2, IL2RB, IL36B, IMPACT, ING2, INPP5J, IQSEC2, IRAK4, ISL2, ITGA5, ITGAM, ITM2C, JAG2, KCNIP2, KCNN4, KHDC4, KIF1B, KIF3B, KLF7, KLF9, KLHL20, KLHL22, KRAS, KRTAP19-2, KRTAP4-3, KYNU, LGALS9, LIF, LIPA, LMO7, LPAR3, LPCAT1, LRRC14, LRRC8C, MAG, MAN2A2, MAPK1, MAPK11, MAPK8, MAS1, MBD2, MCF2, MCM6, MCU, MDM2, MEN1, MMP2, MPPE1, MPV17L, MRPS27, MTMR1, MYO16, MYO18A, NAT10, NGRN, NLGN4X, NOTCH4, NR1H4, NRP1, NTSR1, NUP155, OCA2, OR4A16, OR5H1, P2RX7, PAG1, PARD6A, PCDH18, PCDH7, PCYT1B, PDCD5, PDE4A, PDGFRA, PGLYRP1, PHACTR4, PIGR, PIK3CA, PINK1, PITX3, PKN1, PLA2G6, PLAU, PLAUR, PLCB1, PLCD1, PLCE1, PLCG2, PLCL2, PML, PMP22, PMPCA, POLB, POLR2A, POU1F1, PPP1CA, PPP3CB, PRKACA, PRKCE, PRKN, PRKRA, PRR7, PTEN, PTPN1, PTPN11, PTPN13, PTPRK, RANBP1, RBM42, RIMS1, RIN1, RIPOR2, RNF11, RNF17, RPL29, RPS13, RUNX1, RXRA, SEMA3B, SEMA3G, SENP2, SERINC5, SERPINB9, SERPINF2, SGCD, SIRT3, SLC13A3, SLC15A1, SLC22A17, SLC30A10, SLC30A2, SLC39A10, SLC39A14, SOCS3, SOD1, SOD3, SOS2, SPARC, SPTBN4, SRF, SRP72, SSTR1, SSTR4, ST6GALNAC1, STAM, STK10, SUCNR1, SYNE2, SYNJ2BP, TAS2R20, TEFM, TEK, TGFB3, TGFBR1, THBS4, TICRR, TIMP2, TLL1, TMEM106B, TMEM131L, TMOD2, TNIK, TOLLIP, TOMM70, TRAF6, TRAPPC12, TREM2, TRIM37, TRPA1, TUBGCP4, TUT1, TYMS, TYR, UBAC2, UBE2B, UBE2K, UFD1, UNK, URI1, VDR, VIL1, VIM, VPS11, WDR75, WFS1, WNT16, WNT6, WNT9A, XRCC5, XRCC6, YWHAE, YWHAH, ZBTB7B, ZC3H12D, ZCRB1, ZEB1, ZFAND2A, ZFPM2, ZNF580
Column: bt-30-1-98-supple2.xlsx-GO_BP-Unnamed_427

Genes (314): ABL1, ABL2, ACVRL1, ADAMTS1, ADCY10, AKIRIN1, AMIGO1, ANKLE2, AP3B1, APBB1, APC, APRT, ARHGDIB, ARHGDIG, ARHGEF11, ARL6IP1, ARSB, ASB18, ATG4D, ATP1A4, ATP1B2, ATP2B2, ATP6V0B, ATP6V0D2, ATP6V1B1, ATP7A, ATRAID, AURKAIP1, B2M, BARD1, BMPR1A, BRAF, BRCC3, C3AR1, CACNA2D3, CACNG7, CALCA, CALHM1, CALM3, CAMSAP3, CASR, CCL16, CCNB1IP1, CCNB2, CD2, CD4, CDC23, CDK16, CEP83, CHMP2A, CLIC4, CLRN1, CNOT1, CNOT10, COBL, COL28A1, CPAP, CPNE7, CXCL5, CXCL9, DDN, DEFB135, DEPTOR, DLL1, FBP2, FGF8, FMO1, FOLR3, FOXM1, FOXP3, FPR2, FPR3, FURIN, FZD4, GABRB2, GAD2, GBX2, GCG, GEN1, GHRHR, GNAI3, GNG13, GP5, GPIHBP1, GPRC5A, GPSM2, GRIN2B, GRIP1, GTF2IRD2, H1-3, HCLS1, HDAC4, HDAC8, HERC5, HGF, HLA-E, HNRNPU, HOXB8, HOXD13, HSPA1B, HSPA5, IFIT1, IFNA17, IFT20, IFT57, IGF1, IL13, IL1B, IL2RG, IL3, IL33, IL37, ILF2, INHBA, IQCB1, IQSEC2, ITGA7, ITGAV, ITGB2, IVD, JPH4, JUN, KANK2, KCNIP1, KCNJ8, KCNS3, KIF20B, KLHL12, KRT1, KRTAP19-3, KRTAP4-2, LDB1, LEF1, LILRA5, LIPC, LMAN1, LRRC49, LRRFIP1, LUM, LY6H, M6PR, MACF1, MAGT1, MAN2A1, MAP2K5, MAP3K1, MAPK3, MAPK9, MAPKAPK5, MAT1A, MCF2L2, MCM7, MCPH1, MDGA1, MDM2, MEF2A, MFN2, MIER2, MMP14, MMP25, MPC2, MRNIP, MUC16, MUSK, MYORG, NAT8, NDFIP1, NEURL1, NIBAN2, NLRP12, NOD2, NOP14, NPFF, NPHS1, NPS, NR4A3, NUCB1, NUPR1, ODF1, OR2T2, OR4A15, OR6V1, PAF1, PAPOLG, PAX8, PC, PCDH11X, PCDH8, PCSK9, PDGFRB, PIDD1, PIK3C3, PIK3CB, PIP, PLAUR, PLCB1, PLCG1, PLCL1, PLN, PLXND1, PML, PNLIP, POFUT2, POLD1, POLR2B, POU3F1, PPP3CA, PPP3CC, PPT1, PRKAA1, PRKACA, PRKCD, PRKCQ, PRKD2, PRPF18, PSPC1, PTK2, PTK7, PTPN11, PTPRC, RAB11A, RB1, RDX, RERG, RGMA, RHOBTB1, RHOC, RIMS2, RNF216, RORA, RPL31, RPS14, RPS6KA4, RSPO2, RUNX3, SALL2, SCG2, SELENON, SELENOS, SEMA3B, SEMA4C, SERPINE1, SESN2, SF3A2, SGCG, SHH, SIGLEC7, SIRT1, SIX4, SLC15A2, SLC1A2, SLC25A1, SLC25A22, SLC25A37, SLC26A6, SLC2A1, SLC30A3, SMO, SNCAIP, SNX13, SOD1, SOD2, SORD, SPRR3, SPSB3, SRC, SRPRA, SSTR2, STK11, STK3, STOML2, SYNGAP1, SYT7, TAF1, TAS2R50, TBC1D12, TCF12, TCL1A, TDRD1, TEKT2, TGFBR1, TGFBR2, TGM2, TIAL1, TIMP3, TLL2, TMA7, TNC, TNFSF14, TREM1, TRIB3, TRPV1, TTC7A, TUBB2B, UCN, UGP2, USP21, USP33, UTP15, VAV1, VGF, WAS, WNK1, WNT7A, WNT9B, WWC1, XBP1, YOD1, YWHAZ, YY1, ZBTB1, ZC3H15, ZNF580, ZNF683
Column: bt-30-1-98-supple2.xlsx-GO_BP-Unnamed_428

Genes (315): ABITRAM, ACAD8, ACER2, ACSL6, ACTN4, ADGRA2, ADGRG1, AGO1, AIDA, AIRE, ANAPC4, ANGPTL3, ANKRD27, APBB1, APBB2, APOC2, APOE, APP, AQP5, ARC, AREG, ARHGAP28, ARHGAP35, ARHGEF17, ARRB1, ASAP2, ASPM, ATP1B1, ATP1B3, ATP2B3, ATP6V1B2, ATP6V1C2, ATP6V1D, BAIAP2L1, BAX, BCL10, BCL11B, BCL2, BCR, BEX3, BLZF1, BMF, BMP4, BNIP3L, C1QBP, C1RL, CACNG6, CAMTA2, CAPRIN1, CASK, CBFB, CCL17, CCNE2, CCNL2, CD1A, CD3D, CD58, CD6, CNTLN, CRACR2A, CROCC, CUBN, CUX2, CX3CL1, CYCS, DEFB136, DIS3, DLL4, DNAJC9, DUOXA1, DYNC2LI1, EHD2, EHD3, ELOVL6, EPB41L5, EPGN, ESYT2, FASLG, FGF18, FGF9, FLI1, FYN, FZD1, FZD5, GABRB1, GABRB3, GAL, GCG, GCGR, GDNF, GFRAL, GHSR, GP9, GPC1, GPER1, GPR68, GRAMD4, GSTK1, H1-4, HAND1, HCRTR1, HERC5, HK1, HLA-F, HP, HSPA4, HSPA8, ID1, IDNK, IFIH1, IFNA21, IGFBP2, IKBKG, IL20RB, IL3, IL33, IL36A, IL4, IMPACT, IMPDH1, INHBB, INPP4B, IQGAP1, ITGAV, ITGB1, ITK, KCTD17, KEAP1, KIDINS220, KIF5B, KRTAP19-4, KRTAP3-3, LAT, LEF1, LGR4, LGR6, LIG4, LIPE, LMNA, LNPEP, LONP2, LYN, MAD2L1, MAL, MAN2B1, MAP3K3, MAP7D3, MAPK1, MAPK10, MAPK8IP3, MCOLN1, MDM2, MECP2, METRN, MFGE8, MINAR1, MKNK1, MMP19, MMP28, MPV17L, MRNIP, MRPS17, MUC5B, MYO1C, NAAA, NCR1, NECTIN3, NELFE, NEURL1B, NEXMIF, NLGN3, NLN, NNT, NOG, NOS1AP, NSMCE3, NTRK1, NUDT9, NUMA1, NUP85, ODF2, OR10W1, OR2A12, OR2T5, OTP, OTUD3, PAN2, PARP6, PBK, PCBP1, PCDH9, PDS5B, PF4, PIGR, PIH1D1, PIK3CG, PIM1, PLA2G12B, PLCG1, PLCG2, PLEKHA3, PLS1, PML, POLB, POLD2, POLR2C, POT1, POU3F2, PPIP5K2, PPP3R1, PRKAA2, PRKACB, PRKCD, PRKCI, PRKCZ, PRKD1, PRM1, PRND, PRRX1, PTGDR, PTK2, PTPN11, PTPRA, PTPRJ, PTPRN, PTTG1, QPCT, RAB7B, RAP1GAP2, RAPGEF2, RETN, RGN, RHOA, RIOK3, RIPK1, RND1, RNF144B, RNF19A, RNF8, RPF2, RPL32, RPS15, SAFB2, SCRIB, SDC4, SEMA6A, SERPINB2, SETD3, SGK1, SHQ1, SLC17A1, SLC22A17, SLC27A1, SLC2A2, SLC2A3, SLC30A1, SLC30A4, SLC41A2, SLIT3, SMPD3, SMURF2, SNAI1, SNRNP200, SOCS1, SOD2, SPARC, SPOUT1, SRC, SSR3, SSTR3, STAB2, STAR, SWAP70, SYK, TAB3, TAF7, TARDBP, TAS2R5, TBC1D2B, TGFB1, TGFB2, TGFBR2, TGM3, THBS3, THOC5, TICAM2, TLR7, TMEM165, TMOD1, TNFRSF19, TOP1, TRERF1, TRIM25, TRPM1, UBE2S, UBL5, UBQLN3, UCP1, UGT1A1, UPF1, UPF3B, VAV2, VIP, WIPF1, WNK1, WNT1, WNT5A, WNT7B, XCL2, XDH, ZIC1, ZMYND8, ZNF205, ZNF385A, ZNF622
Column: bt-30-1-98-supple2.xlsx-GO_BP-Unnamed_429

Genes (318): ACSS2, ADAM17, ADGRF1, AIM2, ALKBH1, ANXA6, AP1AR, APC, APCS, APOC1, ARF6, ARG1, ARHGEF7, ARPIN, ARRB2, ASH1L, ATP13A5, ATP1B2, ATP6V1D, ATP7A, AURKA, BAZ1B, BCL9L, BCO2, BMPR2, BMX, BOK, BRCA2, BRD4, BRDT, BRI3, BRK1, C1QA, C5AR1, CACNA2D1, CACNB3, CALR, CAMK1D, CAMK4, CAPN7, CARMIL1, CASQ1, CATSPERD, CAV3, CBARP, CC2D2A, CCL18, CCND1, CD1B, CD22, CDC73, CEMIP, CEP135, CFLAR, CHCHD10, CHMP3, CHST6, CLEC16A, CRADD, CTDP1, DCSTAMP, DDIT4, DDX60, DEFB134, DENND5A, DNAH1, DNAJC15, DOCK5, DYNLL1, EIF3L, EIF4A3, ELMO1, ERRFI1, FADS1, FGF10, FGF16, FGF22, FLNA, FLT4, FMO2, FMOD, FMR1, FOXM1, FOXO1, FOXP1, FZD4, FZD5, GABRD, GCM2, GGA3, GLA, GLI1, GLI2, GPI, GRHL3, H1-5, HACD3, HAND2, HAUS7, HDAC2, HECW2, HEG1, HERC5, HIF1A, HLA-A, HLA-G, HOXC6, HPN, HRAS, HSP90AA1, HSPB1, ID2, IFI6, IFNAR1, IK, IL17B, IL1B, IL3RA, IL5, IL6ST, IMPDH2, INHBA, INPP5B, IQGAP1, ITGB1, ITGB2, KARS1, KCNJ11, KHSRP, KIDINS220, KIF14, KLF13, KLF4, KLF5, KMT2B, KREMEN2, KRTAP19-5, KRTAP2-4, LAT, LATS1, LGR4, LHX6, LMX1B, LRP1, MAGEA2B, MANBA, MAOB, MAP2K6, MAP3K4, MAPK13, MAPK3, MAPK8IP2, MAPKAPK2, MDH1, MDM4, MEF2C, MIF, MPO, MTOR, MYO10, MYRIP, NANOS1, NDUFS7, NELFB, NFASC, NFS1, NOD2, NOS1, NRARP, NSFL1C, NTRK3, NTSR1, NUP43, NVL, OPRK1, OR10J1, OR14I1, OR1D2, OR2A1, P3H1, PAK2, PANK2, PCBP2, PCSK9, PDE2A, PDE4D, PDLIM3, PECR, PHF8, PHKG2, PIK3CD, PIK3R1, PINK1, PIP, PIP4K2C, PLA2G2A, PLA2G7, PLCB1, PLCE1, PLCG1, PLD1, PLEKHA8, PLEKHM1, PLS3, PLXNB2, PLXND1, PNKD, POLA2, POLE, POLR2D, POU4F1, PPARD, PPP2R1A, PRDM1, PRDM12, PRKACA, PRKACG, PRKG1, PRKN, PRL, PRM2, PSMA2, PTGER1, PTPRC, PTPRJ, PTPRR, PTX3, RAB43, RAD1, RALY, RAPGEF1, RASL10B, RC3H2, REN, RFPL1, RGN, RHBDD3, RHOB, RIMS2, RNF113A, RNF144B, RPL34, RPS15A, RPS3, RSAD2, SAMD5, SCN3B, SEMA5B, SH3PXD2B, SHC3, SHROOM2, SIAH1, SIDT2, SKIL, SLC16A8, SLC1A1, SLC2A1, SLC2A3, SLC2A5, SLC30A10, SLC34A1, SMAD3, SMAD4, SMN1, SOCS1, SOD1, SOD3, SOX18, SPDL1, SPRY4, SRC, SRD5A3, SRF, SRGAP2C, SRRT, SSH1, SSH3, SYK, SYT3, TAB2, TCTN1, TH, THBS2, THRA, TIAM1, TIPARP, TK1, TLE1, TLR8, TLR9, TMCC1, TOLLIP, TOP2A, TRAF7, TRIM14, TRIM5, TUBAL3, UBASH3B, UBQLN2, UCP2, UNC119, UNC79, USO1, USP14, USP17L1, USP47, UTP25, VCL, VCP, VPS28, VSNL1, WASL, WNT11, WWTR1, XBP1, XRCC5, YWHAZ, ZBTB7B
Column: bt-30-1-98-supple2.xlsx-GO_BP-Unnamed_430

Genes (313): ACTA1, ADGRB1, ADGRL3, AGTPBP1, ALG1, APOC3, APOH, AQP1, ARC, ARG2, ARHGAP11B, ARHGEF5, ARNT, ASPM, ATP1B3, ATP2B4, ATP6V0A1, ATP6V0C, ATP6V1G2, BAX, BBC3, BIN3, BMP10, BRAF, BTG2, CACNB2, CADPS, CALCA, CALM1, CAMK2A, CAMSAP2, CASQ2, CCL19, CD14, CD1C, CD27, CD36, CD3E, CDC73, CDK13, CDK16, CDKL5, CERCAM, CHMP2B, CLASP2, CLSTN3, CNOT11, CRB2, CTDSP1, CUL7, CXCL9, DCSTAMP, DDR1, DENND4C, DET1, DGKI, DHDDS, DIP2A, DNAAF19, DNAAF5, DNAH1, DNAJA4, DNAJC1, DUOXA2, EDEM1, EIF2AK2, EIF4EBP3, ENPP3, FARP2, FEZF2, FGFRL1, FLI1, FLNA, FLRT3, FMR1, FSHB, FXYD2, FZD3, FZD4, FZD5, G3BP2, GABRA5, GABRE, GCA, GDF3, GDNF, GFAP, GGCT, GGTLC2, GLI3, GNAT3, GPC3, GPR143, HACD4, HCFC1, HES1, HEY2, HFE, HIP1, HLA-B, HMBOX1, HOXC8, HPRT1, HRAS, HSD11B1L, HSP90AA1, HSP90AB1, HYAL2, IDE, IDH2, IFNAR2, IFNL1, IGFBP7, IL1A, IL1R2, IL1RN, IL23A, IL4, IL6, ILK, INPP5D, INSL3, IRAG2, IRS2, ITGB2, ITGB3, JHY, KCNAB2, KCNQ1, KCTD13, KCTD21, KDM4C, KDM6B, KLF10, KLK5, KMT2E, KRAS, KREMEN1, KRTAP19-6, LAMP3, LAMTOR3, LAMTOR4, LGR5, LRP2, LURAP1, MAG, MAP2, MAP2K7, MAP3K5, MAP3K7, MAPK15, MAPK8IP2, MAPK9, MBOAT7, MDH2, MECP2, MEIS1, METTL3, MFGE8, MFNG, MFSD2A, MKKS, MRTFB, MT1A, MTA1, MTMR9, MYG1, MYOC, NAGPA, NANOS1, NCBP2, NCKAP1L, NHERF1, NLGN2, NLRP12, NOCT, NPTN, NRP2, NSMF, NUMA1, NUP205, NUP54, NUPR1, OPRL1, OR2AE1, OR5K2, OTUB1, OVGP1, PALM, PCBP2, PCSK5, PCSK9, PDE4D, PDE5A, PDE6A, PDE8A, PDGFC, PDLIM1, PDX1, PGLYRP1, PIEZO1, PIK3R1, PITX3, PLA2G10, PLA2G5, PLCB2, PLCG2, POFUT2, POLE2, POLR2E, POU3F3, POU4F2, PPARA, PPBP, PPEF2, PPP2R1B, PRELID1, PRKACA, PRKAR1A, PRKCE, PRKD1, PRMT2, PROX1, PSMA5, PTGER2, PTK6, PTPRM, PYCARD, RAB11A, RAB1A, RAB20, RAPH1, RASAL1, RBFOX2, RBX1, RCC2, RGS2, RGS4, RHOD, RIMBP2, RINT1, RIPK1, RMND5B, RNF186, RNF216, RPL30, RPL35A, RPS16, RPS6KA1, RRP36, RTN4, RWDD1, SASH1, SEMA6D, SESN1, SFRP1, SGSM3, SLC11A1, SLC1A2, SLC20A1, SLC2A4, SLC35D3, SLC7A11, SLC8A1, SMAD7, SMG7, SMN2, SNAI2, SOS1, SP100, SPARC, STAT3, STK11, STOML2, STX19, STXBP1, STYXL1, SYNJ1, TAOK3, TBL1Y, TCF21, THRB, TIMP2, TLR4, TNF, TPR, TRAPPC10, TRPV4, TSLIG3A, TSPO, TTC7A, TXK, UBXN1, UCP3, UMODL1, UNC13A, USP17L2, USP2, UTP23, VDAC3, WAPL, WDR48, WNK1, WNK4, WNT2B, WNT4, WWTR1, XPO1, YOD1, YWHAG, YWHAH, ZNF335, ZP3
Column: bt-30-1-98-supple2.xlsx-GO_BP-Unnamed_431

Genes (318): ACACA, ACAD11, ACSL6, ACSS2, ADGRB1, AGFG1, AIFM1, AIM2, AJAP1, AKIRIN1, ALDH5A1, ALKAL1, ALPL, AMFR, ANGPT4, ANKRD27, APOC2, APOC4, APP, ARHGAP21, ARL6IP1, ARSB, ASCL1, ASH2L, ATG9A, ATP11C, ATP2A1, ATP4A, ATP6V0A1, ATP6V0A2, ATP6V1C1, ATP7A, ATRX, AURKC, AUTS2, BAIAP2L1, BAIAP2L2, BCL2, BCL9, BIN1, BMP4, BMP7, BORA, BRSK1, BTRC, C1QB, CA2, CABIN1, CACNA1A, CACNB3, CAD, CBL, CCDC88B, CCL20, CD1D, CD3G, CD83, CDC16, CDC42, CEACAM1, CELSR1, CHMP7, CIDEB, CITED1, CTDSP1, CYP26B1, CYP7B1, CYRIB, DERL2, DMAP1, DNAJC10, DNAJC3, DPY19L1, DYNLL1, DYNLT2B, EGLN1, EIF3B, EIF4A3, ELOVL3, EOMES, EPB41L3, ERLEC1, EZR, FAM20A, FBXW11, FGD3, FGF13, FLRT2, FZD8, GABRB2, GFI1, GHRL, GJB2, GLB1, GLDN, GNAS, GORASP2, GPR21, GSTO1, GZMB, HABP4, HACD1, HAO2, HAUS4, HCK, HECW2, HES5, HFE, HK2, HLA-C, HLX, HOXD8, HRG, HSF1, HSP90AB1, HSPD1, HYAL2, IFI16, IFNB1, IFT25, IFT57, IL13, IL17D, IL1B, IL33, IL4R, IL6, IL6R, ING2, INSL4, IPO5, IREB2, IRF7, IRS2, ISLR2, ITGB3, ITGB8, JPH4, KAT2A, KCMF1, KCNN4, KDM4D, KHK, KLF7, KMT2A, KRTAP19-7, LEF1, LGMN, LPL, LRP2, LRP4, LRRK1, LYN, MACF1, MAGEL2, MAP1A, MAP1S, MAP4K2, MAPK8IP3, MAPKAPK3, MAPT, ME1, MED13, MEIS2, MEN1, MFSD8, MGAT1, MIB1, MIIP, MKLN1, MPV17L2, MT1B, MTA1, MTCL1, MYADM, NCK1, NECTIN2, NEIL1, NHLRC1, NOS1, NPLOC4, NPNT, NR4A3, NRP1, NSMCE3, OAZ1, OPHN1, OPRM1, OR1J1, OR2A42, OR4F16, OR8B8, OVOL1, OVOL2, PANK2, PARL, PCNA, PDE6A, PDE7B, PDGFA, PELO, PHF8, PITPNA, PKP2, PLEK, PLXNA3, POFUT2, POLG, POLR2A, POLR2F, POU3F4, PPEF1, PPP1R13B, PRDM14, PRDX5, PRKACA, PRKACB, PRKAR1B, PRKG2, PRKN, PRMT1, PRNP, PRPS1, PSMF1, PTGER3, PTPA, PTPRO, RAB38, RAB7A, RAB8A, RACGAP1, RBPJ, REC8, RFTN1, RGS4, RHCG, RHOA, RIC8A, RIMS3, RIPOR1, RNF169, ROBO4, RPL37, RPL39, RPS17, RRAGD, RUFY2, SASH3, SEMA6D, SERPINB12, SETDB1, SETX, SFRP1, SHANK3, SIAH2, SIGLEC9, SIN3A, SLC1A3, SLC20A2, SLC2A5, SLC4A10, SLC7A3, SLPI, SMAD2, SMARCD3, SMURF1, SMYD3, SNAPIN, SNCA, SNRNP70, SOSTDC1, SOX2, SPI1, SRC, SRSF9, STAR, STK11, STXBP3, SVIP, SYF2, SYNJ2, SYNPO2L, SYT12, TAB2, TAL1, TAS2R5, TBX1, TCAF1, TELO2, TENM4, TFAP4, THY1, TIAM1, TIMP1, TLR7, TLR8, TMEM67, TNFAIP1, TNFSF9, TNK1, TRIM35, TRIM63, TSG101, TSPAN6, UBE2N, UGT1A1, UPP1, USP7, VAMP7, WDR43, WNK3, WNT4, WNT9B, WWC1, XRCC3, YIPF5, YTHDF2, ZDHHC21
Column: bt-30-1-98-supple2.xlsx-GO_BP-Unnamed_432

Genes (310): ABCC8, ACACB, ACHE, ADGRV1, ADIPOQ, AIPL1, ALKBH7, ALMS1, ALPK3, ANKLE2, ANKRD1, ANKS1A, ANO1, APEX1, APOE, APPL1, AR, ARG1, ARHGEF5, ARHGEF7, ARRB2, ART4, ASCL2, ATG13, ATM, ATP4B, ATP6AP1, ATP6V1E1, AVP, BACE2, BARHL2, BBS2, BBS4, BCL11A, BEST2, BMPR2, BPHL, BRCA1, BTNL2, C1QC, C5AR2, CACNA1A, CACNA1C, CACTIN, CALM1, CAND2, CARMIL1, CASP3, CASR, CAV1, CCL2, CCL21, CD1E, CD244, CD4, CDK19, CECR2, CHD5, CLCF1, CLDN18, CNEP1R1, COL20A1, CORO1B, CRIPTO, CXCL8, CXCR4, CYREN, DCLRE1A, DHX58, DLL4, DYNC1LI1, DYSF, EIF2AK3, EIF3C, EIF5A2, EML4, ERRFI1, FASTKD3, FBXW7, FGFR1, FLOT2, FLRT1, FMR1, FSHR, FZD7, GABRB3, GABRE, GABRG1, GDPD3, GFRA1, GGTLC1, GNL3L, GNRH1, GPD1L, GPHRB, GPR37L1, GPR84, H1-0, H3C15, HCLS1, HERC6, HGF, HLA-DMB, HMGB1, HNRNPA1, HOXD9, HRH2, HSF2, IDE, IFITM5, IFNA2, IGSF9, IL16, IL5, IL6ST, INHA, IPO11, IRF5, IRGM, ITGAL, ITGB4, JAK1, JCHAIN, JPH3, KALRN, KANK2, KCNAB1, KCNK15, KDM6B, KHK, KIF13B, KIR2DL4, KITLG, KLK3, KRTAP20-1, LARP1, LIN28A, LMOD3, LPAR3, LPO, LRIG1, LRP4, LRP6, MAN2A1, MAN2B2, MAP2K6, MAP3K15, MAP9, MAPK3, MAPK7, MAPT, MARVELD3, MAS1, MEN1, METTL3, MGAT2, MGST1, MICAL2, MPV17L, MT1E, MTMR3, MYH9, MYOM1, NAE1, NANOS3, NDUFAF2, NECTIN1, NMI, NOS3, NPPA, NR1D1, NR1H4, NR2E1, NR2F1, NR6A1, NTN1, OAZ2, OPN1MW2, OR1B1, OR8G1, OVOL1, OXT, PABPC1, PAX2, PDCD4, PDGFA, PDGFB, PDPK1, PLCG2, PLOD1, PLP2, PLPP6, POLH, POLR2B, POLR2G, POU1F1, POU4F1, POU5F1, PPARD, PPP3CA, PRELID1, PRKACB, PRKACG, PRKAG2, PRKAR2A, PRL, PRLR, PRMT2, PRPF40A, PRPS2, PRSS2, PSMB1, PTGDR, PTGES2, PTK7, PTPN23, PUM2, PXK, PYGO2, RAB23, RAD9A, RAF1, RAPGEF1, RBPJ, RHBDD3, RHBDF1, RHCG, RHOBTB1, RIMS3, RIN2, RIOX2, RIPK2, RMND5A, RNF149, RNF20, RNF207, RPA1, RPL37A, RPS18, RPS19, RPS27A, RPS6KB1, RTF1, RTN4R, RUNX1, SCYL2, SEMA7A, SEPHS2, SERPINB11, SERPINF1, SH3TC2, SHISA6, SKP2, SLC22A4, SLC24A1, SLC35B4, SLC3A1, SLC4A3, SLC6A4, SMAD3, SMO, SNAP25, SNRPA, SNX5, SORBS2, SORD, SOX4, SRGN, SSH1, STAT1, SULF1, SYCP1, SYK, SYNDIG1, SYT3, TBL1XR1, TIMP2, TLL1, TLR8, TMEM259, TMSB4X, TNFAIP3, TNFRSF21, TNFSF14, TP53, TRIM27, TRIM46, TRMT112, TSR2, TXN2, UBR2, UHRF1, ULK4, URI1, USF1, VAMP7, VAMP8, VAV1, VKORC1, VPS18, VPS36, WAS, WDR1, WNK2, WT1, XYLT1, YJU2, ZC3H3, ZPR1, ZW10
Column: bt-30-1-98-supple2.xlsx-GO_BP-Unnamed_433

Paper: PMC8724844 (part 99 of 138)
